Paper: PMC5046221 (part 1 of 2)
Gene lists read by software from the paper's tables and supplementary files (Rummagene). Names were converted to human gene symbols, whatever the organism studied; row order is not kept.

Column: 13059_2016_1058_MOESM3_ESM.txt--IncomingRepressorLinksFrom
Genes (1838): STK10, ALPK1, NDUFA5, METRN, WWTR1, PUM1, B4GALT4, FUT2, ZDHHC5, CRB3, SUN2, STRN4, IRF2, IFNE, GPM6B, MEAF6, TRMT61B, NNMT, CTXN3, RNF145, BRMS1, FOXQ1, RTN3, C17orf58, SLC30A1, TSPAN2, S100A13, SRRM1, BLMH, ITGA3, CSTPP1, FAM221B, SPDEF, MAL2, NKIRAS1, SH2B3, RAC2, HTATSF1, HCLS1, LGALS1, TMEM39B, PTMS, DEPDC1B, CHN1, C11orf87, DHPS, DNAAF9, PRR7, DAD1, KLHL28, S100A16, PRMT2IP, REEP1, RRAS, FUCA2, B3GAT3, GM2A, TADA1, PRDM1, ITGB3BP, PAK1IP1, CD3E, PSMC3IP, JARID2, HP1BP3, MS4A8, FAM241B, RFTN1, CD79B, TMEM243, LMNA, CCDC82, TRIM22, ERO1A, CTNNAL1, PER1, STXBP1, ARHGAP5, DCK, COPE, WDHD1, FAM13A, CD68, C4orf46, SHROOM3, EXT1, DLG5, AP4M1, NFIX, ADAM12, FANCG, DNAJB4, AGR3, ATIC, NTN4, PLOD3, ADGRL1, COXFA4L3, PYM1, COPS8, NT5E, MYL6B, ANKEF1, AKT1S1, TAF13, TJP2, ZNF750, MTERF2, TIGAR, CEP68, INCENP, SGTA, ZFC3H1, STARD10, CCNI, ST3GAL4, DNTT, ZNF671, LOXL3, KLC1, SNX21, ZFP36, HCST, CD9, APLP1, PTPN6, TIPIN, CERCAM, ALK, ITGA4, PHF1, NEXN, SYDE1, PKHD1L1, MNT, PMCH, TCOF1, COL27A1, MEAK7, L2HGDH, GAS6, DDX60, EBF1, CDCA3, ARPP21, PSMD2, DDX25, MAP1A, DMWD, EDN1, CCDC28A, DSE, MPHOSPH10, MAP1B, ARHGEF18, FUS, SNAI2, GATA1, FANCF, CELF5, ZC3H7A, TACO1, MBNL1, PLAGL2, CDC42EP2, ZFHX3, HECTD4, SIT1, PBX1, YAP1, CLSPN, AIF1, F2R, TOB1, PTPN14, STAM2, PCYOX1L, CD82, CFAP210, H2AZ2, CCL4, SAMSN1, STRBP, DCAF11, EIF4G1, USP54, NTHL1, RAP2A, LRCH2, ASCL2, CHMP4C, EFCAB6, OR1G1, C6orf132, RNF144B, NTAN1, CD84, IFIT2, RRBP1, GJB3, HPS6, TENM2, RNF149, GPA33, ZBTB7A, PLCG1, RP2, COMTD1, TMPO, TSEN54, ITPRIPL1, NINL, PTGES, SLC39A1, APOL4, SCAMP3, NUMA1, ZNF471, CSTA, LRRC8E, DGUOK, PDIK1L, OR52D1, PALLD, HNRNPLL, TMF1, RAB27B, SLC22A1, CD164, GTF3C4, CLDN4, MUC7, PLS1, C1orf56, VAPB, RHOBTB3, SPR, SNX22, MIPOL1, SLAMF6, MUC13, GPALPP1, PLAUR, ARF3, FNTA, ZDHHC17, ELMO1, TRIB3, TLE2, TMEM177, BTN2A1, FLI1, UBC, NXPE3, TET1, DDC, BTBD17, EDEM1, CNRIP1, PIK3R3, ZEB1, CTSB, GMPPB, MCM7, SRPRA, DDX54, PAQR7, LYZ, PEX16, CTSD, RAB23, ZFAND1, CFLAR, EIF3L, VIM, ADGRG6, KLF6, PERP, RAB2B, ZEB2, PRMT5, IGFBP5, ICAM1, MXD3, PGM3, RHOJ, CDK2AP1, CNIH4, HNRNPD, CALR, PHF11, VEZF1, PRKCH, ACVR1B, ADH7, FGR, PIGW, GSE1, POLR2L, SMC2, NPTN, SYK, DYNC1H1, ITGA2B, PNN, RETREG3, IQCK, TPX2, ANKRD9, LRPPRC, H2BC1, MRPL39, CST11, CIP2A, APCS, MCOLN1, BAIAP2L1, TRAPPC6A, ENPP7, GAMT, CDC20, ERG, USB1, RGS16, LSM6, MOGAT3, THUMPD2, POGZ, TSPAN4, ATOX1, ERMP1, RNF126, MAGOH, KIF21B, GLG1, HSD17B11, TNFRSF17, GLIPR1, DDX18, STAU1, RRP1B, FBXL6, GRIN1, RNF135, SIGLEC8, VAMP1, MCFD2, GCH1, HYDIN, DSP, BCL11A, NABP1, S100PBP, SLC16A10, IL7R, DMTF1, JTB, CDC50B, ZFYVE21, RBM4, DBN1, NAA50, ZFYVE16, ABCC11, NIPAL3, SRGN, PTER, TSGA13, MRPL36, WDFY4, SLC8A2, DNAJB14, ZDHHC9, UNC80, TMEM209, GARIN4, CDA, PPP1R16B, NSL1, COL3A1, SERINC1, RAB25, IFFO1, LRP10, CCR9, ORMDL2, MARVELD2, PON2, PLEK, SMC1A, ZNRF1, ZBED8, PAN3, SEMA4B, CCDC88A, RCN2, LNPK, MLKL, SERPINB5, GPATCH11, C1orf198, KATNA1, RTL8A, SELPLG, HSD11B2, CST3, ITGB7, N4BP2, MBTD1, BRMS1L, SEPTIN4, CITED1, GTPBP3, DENND2D, R3HDM2, CBY2, L3HYPDH, CHSY1, CMPK1, JAG2, CTPS1, ITIH2, SLC22A8, TAF1D, ATG4D, CHAD, RAB11FIP1, DEK, EXOC6, NR3C1, TRIM8, ID1, RHEX, ZNF48, LEPROT, PPARGC1B, SF1, LTBP2, PCF11, CD48, TIMM50, LTBR, IPO4, DHRS7C, EMC3, AP1M1, PAM, CHAC2, USP6NL, SLC44A3, LGALS3, KCNA1, ZNF713, FRMD6, PTPDC1, ETF1, CDCA5, ACAA1, C11orf24, LARP6, CFAP73, HGS, MIGA1, DCAF5, CRYAB, RIOK1, POU2F1, ANKRD28, MET, TJP3, FNBP1L, SEC61A1, AOX1, EGFR, SLC26A11, PDGFRB, RFX7, RAD23B, KLHL24, HSD17B8, ASPN, MRE11, JUP, MTCH1, EOGT, SENP7, LMO2, TRIM3, AFAP1L1, NUP35, INSM1, PPP1CC, CSRP2, SNRNP25, DNAJC17, CCDC186, CDK5R1, PTK2, CIRSR, IRF2BP2, CDK5R2, SF3B2, HDAC2, NUP210, NECTIN2, GRTP1, KNOP1, PRMT3, CDC25A, PPIF, IKZF3, PLS3, BMP7, ZC3H6, NUMB, GLRA1, CYP2A7, NPM1, SPRING1, TCERG1, CYLD, BCL2L12, GGCT, XRCC2, CCNE2, SQOR, DVL3, DNA2, CDC40, SPOCD1, LBR, IL20RA, FUBP3, CTTNBP2NL, LSR, CPE, PUS1, CDKN2D, GJA10, CLEC2D, IL18, LRFN2, MANBAL, ARRDC1, PPP5C, SMARCC1, KLF10, EBF2, LRP12, GLIS2, PDCD2L, SLC49A4, ITGA5, TMEM259, SPN, GCNT3, TRIM2, HMGXB3, YKT6, CNOT11, CENPI, RALGAPA1, RCOR3, TJP1, SNRPE, PDGFC, PLXNB2, HMGB2, MAP7D1, ANKRD30A, JAZF1, RALY, TMEM214, ARAP2, ODR4, CTTN, SERTAD3, SMURF2, DVL1, ZC3H12C, NBR1, ARHGDIB, SP100, IL15RA, CCR7, BTLA, DDX46, COPA, TMEM225, CCDC124, SPATS2L, LRRC8B, SGCB, FXYD3, RCOR2, RNF25, CAV1, PPP3CA, DSTN, LYVE1, CDC7, FHL2, PCBP4, PEA15, PARK7, KRT83, TMEM268, SLC10A3, ERI3, PRMT2, RFPL1, RNF181, PIP4K2C, FCER2, JMJD7-PLA2G4B, PROSER2, SEPTIN10, TSLIG2, SLC16A2, GBP3, PPP1R13L, NBEAL1, KIF1C, SOX12, CHD7, SPON1, SYNJ2BP, TRA2B, RC3H1, AHNAK2, BCL7C, USP48, MKLN1, PFN1, CAPN2, IFT80, TEDC2, ST7, PTTG1IP, IGFBP7, DTX1, SHCBP1, LMNB1, DPY30, LACTB, PRPF19, BRCA1, KHDRBS1, DPH2, BLNK, RABEPK, JADE1, RFC2, PDCD10, INO80D, MXD4, MFSD1, PAPLN, PCBD1, EID2, KLF16, FNDC3B, FBXL19, MSN, ETFA, NUDT22, TCF4, TADA2A, CDK6, TGFB1, ARB2A, KLK2, ATP9A, PFN2, UQCC6, POC5, ENTREP3, RAB3IP, SMARCD2, PTBP2, CIB1, DISP1, ARNT2, COQ10B, RHOF, ATP2A3, ZMYM1, RMND5A, TTLL7, LAPTM4B, BRI3, ANKRD44, ATRX, NFE2, ZNF112, ACP6, ST6GALNAC2, GGT7, EXT2, CEBPD, HNF1B, CDC73, IMPDH2, RAB27A, ZNF292, PLA2G2E, SNAPC1, PJA2, NUP37, TRPM8, SYPL2, NMI, CTBP2, PRDX5, MRPL52, CXADR, GTPBP2, KIAA0408, PTN, SOAT1, SLC25A37, DAPP1, PIGY, ELF3, DDR2, FAM241A, KCNK6, KIAA1586, LARP1, BACE1, LPIN2, PLXNC1, NEDD8, PTCD2, RCSD1, NES, EAF2, ARHGAP4, MICALL2, PAWR, DR1, GABPA, PTPN7, RNF44, TGOLN2, MC5R, AKR1B1, ARID4A, YPEL1, TAF2, EPPIN, RILPL1, MAP3K11, ABRA, SYP, MROH2B, GADD45G, DCDC2, NIT1, RBCK1, CREB3L4, RASSF5, TUBB, NADK, IPO9, HEBP1, USP11, LRP11, POLR1H, TFPT, CD22, HDHD2, LARP4, STX1A, ATAD1, STAT6, VPS37B, ERLIN1, MBTPS2, P3H2, FBXO34, PLEKHO1, PLXNA3, WASF2, MYC, USP45, CELF4, TRIO, NCKAP1L, HAPSTR1, SPTLC2, CTDSP1, ZC3H11D, TUBA4A, IL2RG, POLL, GP6, VGLL1, OR2L2, TIMCC, FSD1L, LYL1, NIBAN1, ERH, TUBA1C, SLC61A1, ABCA3, IRF4, MTFMT, LYPLAL1, GRAMD1A, LASP1, POR, PNPT1, TEAD1, BSPRY, RGL4, PTBP1, CD38, ISYNA1, GSDME, MACROH2A1, CCDC69, ANXA1, PIN1, RAB39B, PLAU, WASF1, TPD52L2, CTNNB1, SNX24, PGPEP1, RBPJ, GATAD2B, FAM117B, EFNA5, ZNF821, SLPI, GFI1, FBXW7, ADIRF, CAT, ZNF480, RNF213, ATL3, GKAP1, CREB1, NECAP2, ARHGAP9, PCMTD1, GMPPA, ACTL8, SASH3, ATG16L1, TREX1, CASP4, AP2S1, DUOX1, APOL6, MACF1, TRMT10C, ALG3, CD53, DLG3, TTL, SF3A1, ZNF71, MYO1C, HELLS, SURF2, EMP1, TM9SF1, FAM13B, ACTN1, FEM1A, EPN3, SH3GL1, NUCB1, TMEM38B, ZBTB8B, BRS3, SF3A3, KIRREL1, PLA2G10, MYO10, PNLIPRP1, FLAD1, WWC1, HEG1, RPL23, HSPA4, VILL, LARS2, TUBB6, LYPD3, SIX4, FN1, NIFK, TMED2, UNC13A, NDFIP1, SAMD9, NCKAP1, IFT81, RPL3L, ZDHHC6, ZNF280C, COL18A1, ELAVL4, NRF1, PDP1, BIN2, ANKRD13B, WDR97, POLE2, UBN2, KIF3B, KLHDC8B, SNAP25, POF1B, STAT3, GNB4, ABI3, DUT, DNAJC12, SLC35B2, DEGS2, TMEM87B, RGS18, TMED7, BRD10, PLOD1, PPIA, C9orf152, RENBP, BBS1, WDFY3, SNRPA, DERL2, CD86, ANTXR2, GPR155, CTSV, RASAL3, TCIRG1, KATNAL1, WIPF1, MDM4, PPM1G, ANXA5, NUSAP1, FERMT2, BTK, RNASE3, GLRX2, TP63, TPST1, POU2AF1, TNFAIP8, CAMSAP1, ZBTB10, KRT19, SERINC2, PRSS23, TMEM217, TLCD4, BEND6, DNAJC4, PKN2, TBX2, AFTPH, FRAS1, TMPRSS4, FAM177A1, USH2A, PSD4, FBXL18, LALBA, MYO5C, F2RL1, POMGNT2, ARHGEF6, ACVR2B, TFAP4, CYFIP2, CRYBB1, TTC7B, TMSB10, ZMYM6, FBXL2, SAR1B, SON, TPM2, ASH1L, TXNL1, WDFY1, UBTF, MYH9, LZTS2, AGPAT1, CUL7, ASAP3, VAT1, FEZ2, STAMBPL1, SMIM11, KHDC3L, YPEL5, SYTL1, DMRTC2, EXTL1, RBM47, CNTD1, CREM, SLC30A7, GALNT3, ABCB11, PRAM1, SPDL1, GIMAP1, LY86, LGMN, WWC2, SPARC, FLNA, PM20D2, TBX21, ELOVL7, PLEKHA2, VAV1, HEPACAM2, EYA4, PLIN3, EIF1AD, CDH2, ERGIC1, DOCK2, SKA2, TLR10, ARL3, ELF1, MAN1B1, CD109, DYNLL2, ARHGAP15, MTMR11, FARSA, FAM171A1, EPCAM, FRAT1, STXBP5, MC3R, ABCF1, UGDH, PMP22, E2F2, BCL6, JMY, TMEM160, CLPP, RGS10, HEATR5A, DRAP1, SLC44A2, TSR3, ZCCHC24, ALB, HBP1, GRHL2, ANTXR1, UTP20, SLC17A5, VEZT, KRTCAP3, MRRF, AP1B1, UEVLD, IL12RB1, SKIC3, CGN, STMN1, DYNLRB1, OPTN, RGS13, SERPINI2, TMEM127, SRRT, ST14, GLIS3, TP53INP2, S100P, ARMC8, IARS1, ICAM3, BATF3, YWHAZ, SHMT2, COASY, ZNF25, EIF4G2, CKAP5, ST18, PTPRC, TMEM129, ANXA4, MYL12A, TMEM52, SEC23A, PIGO, TGFB1I1, GOLT1A, ALAS2, ZYX, PVRIG, AIFM2, RAP2C, GAS2L1, SFXN4, SLC16A1, FAM78A, RMI1, NASP, SEPTIN12, EBNA1BP2, STXBP2, KPNA3, IGF2BP3, CYTIP, CAVIN1, BNC1, TMEM68, BMP10, TANC1, ARHGAP1, GPR137C, PRRT2, CALCOCO1, EVL, PKD2, NABP2, FBRSL1, TP53INP1, ONECUT2, DCAF1, OGFR, HCFC1, ACOT7, ZNFX1, PELI2, RPL37A, IGFBP6, RBM38, DGLUCY, KIAA1614, SGPL1, EDAR, DCBLD2, EHD2, HDAC5, EML6, EPS8L2, UBLCP1, FTL, FOXG1, PTK2B, C3orf38, S100B, BACH2, KIF20B, SPINT2, TMTC3, LDB2, VAMP8, RAB40C, NUDT12, SECISBP2L, HTR2A, PLPP2, DCX, CGRRF1, PSMC2, DLL1, MAP6, URB2, PHACTR1, DUS1L, REG3G, TARDBP, FGF2, FUT3, CLIP4, CFAP251, CARD10, SLC27A4, ECT2, FAP, C1orf116, OSTM1, HDLBP, ENO1, HTATIP2, CCDC9B, ANXA3, EIF3M, CHD1, GOLM1, COPZ2, UBR7, KCNH2, REPIN1, EPHB4, NUP62, DEGS1, MYL6, TAF4B, CWC22, COL26A1, CRBN, DEF6, LCN2, GLIPR2, GSTA4, WSB2, CDKN2AIP, CSTF2, FOSL1, JAKMIP1, PURG, OSMR, RALGPS2, BEND3, BTBD2, NDUFS7, TMEM60, KCNC1, HNRNPH3, ZBTB44, CMTM4, WDR91, KLF1, TMC6, LILRB5, GPRC5D, NFIB, TFAP2C, IER3, SZRD1, ACTL6B, VPS37C, BCL7A, DAPK3, ILK, MYO5A, CIT, PLEK2, PSMC3, TRIOBP, ATP6V0E1, SERPINH1, PRPF38A, FSCN1, IKZF1, TASL, ZBTB38, EVI2A, SMDT1, TFPI, KLHL6, SNX10, NRROS, S100A10, PTPRK, GALNT11, MRPL19, CLDN3, HELQ, SLC13A1, SLC2A8, KRT15, PIK3C2A, UPF3B, OR8D1, BMP1, COQ5, PTPN2, OVOL2, FADS3, CUEDC1, NECAP1, TNFRSF10A, NOC2L, WDR38, VASP, EPHA1, ARFGEF1, RHBDF2, E2F5, ARHGAP30, EXPH5, HPCAL1, RPRD2, POLR2F, TXNRD1, RASSF6, ZNF385A, EIF4A2, BOLA3, IFTAP, PNRC1, CCL27, LIMA1, EHF, MINPP1, LYG1, SFT2D2, RHPN2, SLA2, NAA38, ELAVL3, ADCY6, SPSB3, DDAH2, KDELR1, SLC35B4, CYB5R3, LSP1, RAD54L, CKS2, FOXN3, OR3A3, KIF15, LONP1, AQP6, S100A11, GYG1, RTN4, ARIH2, VPREB3, NRARP, OCIAD2, DAB2, ITK, IMMP1L, CLDND1, PSMD1, NAV1, S1PR3, HGD, ETV4, TUT4, MS4A3, TAS2R41, UPP1, GEMIN6, FBN1, SRXN1, TRIAP1, PEX13, S100A14, DALRD3, JAG1, KDM2B, ADAT2, HINT1, OXCT1, ZNF124, GRB2, TRABD2A, SERPINE2, VASN, AP1G2, SLC75A1, LAPTM4A, TNFRSF10B, ADIPOR1, MBD3, MAFG, TXNDC16, KAT2B, RARS1, EPS15, AP1S2, TMBIM1, SPRR2G, GINS4, RTL8C, ZBTB20, PCGF2, ANLN, ATP8B1, BLVRB, FOXA1, SETD1B, ERBB3, PSMB5, PUM2, DPYSL5, PRR15L, CCT4, SEC31B, RREB1, MREG, TMEM40, TRAF3, ATG16L2, MLX, RNF11, ABHD14B, HPX, PRRX2, SYNGR2, MLLT6, FGFR1, CDC14B, RSBN1, GYPC, RBBP4, HNRNPM, TUBB3, MVP, GFPT1, EIF1AX, ZWILCH, DUSP3, DEFB123, BCAR1, RHOG, AGPAT2, SLC5A6, SLC37A3, ESRP1, CNTNAP1, ZNF559, ARSJ, ARFGEF3, ARHGDIA, CDC25C, KCNN3, BTG2, TPM1, TFAM, MEX3D, CHD3, SALL1, SLC11A2, CCNB1IP1, CPEB4, CRY1, MARCHF7, NME2, NCEH1, PKM, FGD3, TMEM139, SEMA4D, TMEM144, ZNF154, FOXO3, AKAP8L, RPL11, ADAM9, TNR, ARMCX1, ZNF529, TTC27, PIK3AP1, METTL3, MAGEB4, NEK6, MANSC1, TOMM5, FGFR4, TEX261, TIFA, RUVBL1, HNRNPU, FAM111A, NOLC1, CA12, TMEM184B, HSF2, OXT, DAAM1, TBL1XR1, DBT, TUBE1, F11R, PIGV, RUNDC3A, MAP2, SMARCD1, GOLGA2, KRT7, POLR3H, RASGRP2, PHC2, P3H1, KIF21A, TSPAN15, ZNF579, MAD2L1, TCAIM, ZBED4, IL21, INTS2, ARNT, BNIP3, TBC1D2, ITGB5, PMM2, ZSCAN2, MRPS9, CARF, SIGLEC10, TLCD1, TBC1D16, DDR1, DPF1, PM20D1, CRK, MMP14, H1-2, KDM3B, SNX14, LRCH1, SEMA3C, AP1S3, CEP162, INSM2, IFI16, MAP4K1, NOL3, BRD3, CCDC86, GAS7, SCN3B, RTKN, DYNC1LI1, PHLDA3, PRLR, TOE1, BOD1, OAF, HSP90AA1, BLK, CD19, EIF2B3, KDELR2, ELAPOR1, TBC1D32, MAP4K3, MAFF, RBM8A, SLC39A6, ARHGAP31, RIMBP2, CCDC138, ZMYM2, SOCS2, HMG20B, ZNF562, PUS7, SUMO1, PBK, N4BP2L1, LPCAT4, FZD3, SHC1, ZNF428, ZAP70, PATJ, SLC25A29, UBFD1, LCP2, PRPF39, FAT1, SERP1, ACAP1, GPR18, PARVA, PAX8, SPATA19, SPIN1, TBC1D9, RNASEH2B, FBXL5, ABCC3, SUOX, EFHD2, SPATA6, CPNE3, MYB, ENOPH1, VPS13A, LMNB2, FANCL, CORO1A, TTLL4, ITPRIPL2, DBP, THAP10, CILP, ADGRV1, TPD52, SALL2, TIMP2, DENND2B, ZBTB48, TNFRSF1A, ZNF92, DYNLL1, CSF2RB, RDX, MR1, TGFBI, CDR2L, MED15, TUFT1, GBE1, FSD1, UTS2B, LAIR1, VPREB1, FAM124B, ACTL6A, RPS6KA1, MGAT4A, AGAP1, ZFP36L1, MST1R, AUP1, ANKRD13A, FAM234A, ZAN, SCFD2, KBTBD8, ATP1B1, GDI2, KTN1, TMEM154, CETN2, NDC1, YIPF4, SPIB, SPMIP3, ATP2B4, TPP1, ZNF101, EIF5B, EMP3, PLEKHA1, PGAP2, LAMTOR4, PIN4, TFF3, SERINC3, FBXO21, OVOL1, SYNE2, CISH, KRTAP4-4, UQCRQ, RPS6KA4, SYT11, TSPAN6, RSL24D1, GH2, SLC35E1, CTXN1, WDR12, PHF2, TAP2, CD151, MYBL1, STK4, PLA2G4A, IL6ST, PDZD4, POLD4, VSIR, DHX9, HNRNPC, VANGL2, RBMX, GABPB1, MPZL2, PIM2, BCL2A1, PI4KB, HECW2, ALDH3B2, SERPINB6, NFAT5, LRRC49, MED27, SNX7, ATP6AP1, ARL14, IKBIP, TRIM38, BPTF, PIP4K2A, RPL22, FHL3, MLLT11, MGAT4B, LATS2, HEMGN, STX17, LRIT1, LCNL1, ACSL5, SEC14L3, RAB35, AVL9, AOPEP, CFL2, HDIP1, DHX33, LHX2, P2RY8, SQSTM1, RBM22, CANT1, TAB2, HIRA, MAPK7, MATR3, FA2H, ATXN3, PTCD3, BIRC3, PIK3R4, PLEC, SRPX, PACSIN3, HES1, GNMT, DUSP26, GDPD1, SLC16A3, SP1, GPX2, EID2B, NANS, DGKA, BRCC3, STAB1, SPATA20, DMRTB1, SH3BP4, RBM43, LY75, SFXN3, TUBB2A, U2AF2, F11, KANK2, CALD1, TMCC1, GGCX, PINK1, SERPINA9, LUZP4, UROD, ING4, DSG3, RHOD, OTUD6B, CPEB3, SLC35D2, BEND5, TCP11, RBPMS2, GRK2, VASH2, SH3KBP1, MAP3K7, ZNF362, CCAR1, TTC9, ANKLE1, TRADD, AMOTL2, USP1, H2AZ1, OR10A3, HNRNPR, EXTL2, IGLL1, TK2, TM4SF1, CNPY4, MOAP1, MRPL34, CCN2, CD244, PROX1, TIMELESS, SEC11C, SDC3, CDK2AP2, GPR160, AHCY, LONRF3, SFRP4, PFDN2, TACSTD2, WBP1L, LAMA5, ZDHHC2, IWS1, SH2D1A, CPN1, TSEN34, SLC35D1, TOPORS, ELOVL1, COL1A1, NEURL1B, RB1, ERLEC1, HES6, UBTD2, BTBD3, WWP2, FKBP14, GAPT, SDHAF1, UBXN7, CARD8, BTF3L4, HAUS2, SMAD9, NOL9, MICAL1, PTPN22, DCAF17

Column: 13059_2016_1058_MOESM3_ESM.txt--OutgoingRepressorLinksTo
Genes (1659): DDX24, PIM1, TMEM106B, DUSP10, PIGV, FAM111A, COQ10A, C14orf119, THOC5, TRIM56, UBLCP1, DLX1, ZNF608, DDX52, FARP1, NSDHL, SP2, RPL23, GK, USP8, MAP3K1, DPH2, ABCG1, GATAD1, VIM, DIAPH1, PLD3, RAP1GAP, GET1, ULK1, PHF11, SLC7A11, CD47, TXLNB, IER3IP1, RAPGEFL1, RYK, PCTP, OXCT1, AKAP11, MTSS2, CTBP2, STK4, RFXANK, IFTAP, GLRX2, GUSB, TFDP2, WFS1, MREG, MIEF1, CLSTN1, AK3, EDEM3, EWSR1, GAREM1, FAH, PRMT2, CXorf38, EIPR1, GNAS, FBXO21, DENND5B, HPDL, SH2B3, AEBP1, HSP90B1, GPR37, NPC2, GSAP, NISCH, PLEKHO1, TNFRSF1A, TMEM8B, FBXO41, SCNN1G, BLTP1, UBFD1, RAB5B, TCEA2, ARPC2, DCK, AGPS, PTP4A2, PNP, USP24, BLTP3A, GFPT1, LRRC42, MARCHF7, FPGS, FAM171A1, ANGPT1, LNX2, NDUFA5, ABHD3, PGLS, DPM1, CDC16, ZNF136, CHPF, FIGNL1, CLCN3, PRDX5, BCL2L2, PELI1, TPRKB, ZNF408, IFT46, ETAA1, ARAF, KRCC1, TMEM44, PTBP2, SNX2, RIPK2, ACP2, MIF4GD, ACAA2, DNAJB11, ZFYVE26, CPEB4, MAN2C1, ZEB2, HNRNPC, DIPK1A, TOR1A, ZNF471, S100A13, FUT4, KLF13, TFB2M, GSTO1, MAN2A1, SGPL1, SH3BGRL, POLK, GOT1, DENND6A, DOP1A, CGRRF1, OSBPL10, CCDC186, IMPA1, GTPBP1, RBM10, VPS35, H2BC21, EI24, AP1G2, DHX33, MYG1, RMND5B, RETREG3, AKTIP, PARK7, TMEM184C, OCIAD2, SRI, FADD, CHST10, SMAD5, EPS15, AHCY, GIGYF2, CDKN2A, C6orf120, TMC6, MTCH1, SRD5A1, HDAC1, BDH2, STAT3, PANX1, LRIG1, CCDC51, NAE1, UBE2E1, SLC30A1, TGOLN2, SDCCAG8, CD19, MMP14, XIAP, GGNBP2, CCDC28B, DOCK7, MACF1, SF3B4, ZNF251, RNF34, SPCS3, HACL2, HAUS2, PFDN4, TTC39B, MLF1, SPATA2L, CNOT2, ORMDL1, GOLGA5, TBCC, VPS9D1, MBD3, UNC13A, ID2, GDF11, TRERF1, SLC71A1, HMGXB3, HTATSF1, PCNT, PIP4K2C, DNAH14, TULP4, POLD1, PEF1, TMEM219, MGST2, CCNB1IP1, NBEAL1, CRELD2, EPHX2, ARL8B, DAP, SVIP, CSRP2, ARHGEF7, ZNF512B, TMEM267, RNASEH1, JRKL, ZMYND8, ULK3, NHERF1, MAZ, TESC, POLR2C, MPND, CTDSP2, PAN2, TM2D1, IFI27L1, ARPC1B, AGAP1, ZNF652, FBXO45, SRD5A3, ACTR3B, ZNF559, TMTC3, UBTD2, KDM5B, DGKH, PLXND1, ALG2, DGKE, MAGEA11, SLC25A12, HNRNPL, HSDL1, PAK2, SLC35A1, TOR1AIP1, SIX4, SLC35A5, PPP2CB, CUL5, SOX12, EPN2, MNS1, IPO7, ZBTB38, GPN3, POMGNT1, CDC42BPA, EXOSC1, EPS15L1, BLMH, AUP1, ZDHHC9, KIF1C, GINS2, HK1, BBC3, WDR82, ATP7A, RABEP1, C2orf68, IFITM1, BRWD3, ME2, VEZT, TMCO4, CLN8, ZNF639, KIDINS220, ETNK1, GTF2E2, MTHFD2, TUBE1, ANTKMT, STIM1, TLE4, USP6NL, RAD23B, CHD1L, LCLAT1, ZHX2, ATP5PF, CLPX, ORMDL3, OGT, MYDGF, ERGIC2, CNIH4, TIGD2, PSMD12, CST1, OSTF1, PDS5A, REL, IGDCC3, GAMT, ETS2, NKIRAS2, RAB10, ASH2L, SMYD2, DRAM2, EXOC6, SLC30A9, CWC27, ZNF280B, DNAJC10, ITPR1, SMURF1, ZZEF1, ANXA7, SLC25A33, PTK7, STUB1, MARCHF8, TEX261, GCHFR, RBM8A, PTGFRN, GOT2, JMY, TMF1, EPB41, SIPA1L1, MOV10, JADE2, ZNF45, MAP3K11, COQ10B, FLAD1, IL1RAP, SEC11A, TMEM59, SLC7A6, CETN2, ISOC1, YTHDC1, CDYL, PFDN5, DHRS2, VPS37B, OSBPL1A, SSBP2, NSL1, TMCO1, IMMP1L, MTFMT, CREB3L4, NRM, MACC1, WWOX, SQSTM1, NEK1, LCA5, LATS2, ANKRD6, PLEKHM3, ATPAF1, LMNB2, STXBP5, EIF2B2, ACYP1, CIRBP, CHD7, KMT2E, XK, KLHDC2, NIPAL2, L2HGDH, PTRH2, HLA-E, GOLGA2, B9D1, C12orf76, PLPP2, POP7, NIPSNAP1, PDZD11, ELOB, ATP8B2, IFIH1, MED14, ATG3, SLC4A2, MEF2C, PPP1R3B, SPPL3, CDR2L, COL10A1, USP53, GLE1, PLEC, RNF25, PRR3, IQGAP1, R3HDM2, GPR137C, ARL5A, KEAP1, MARCHF2, AP1S3, COPS9, LPCAT4, CCDC88C, PPA2, WDFY3, CFAP298, MTRR, FZD2, ALDH3A1, MMUT, SPART, SIK3, NKIRAS1, GRTP1, NGRN, EFHD2, SYNE2, CDIPT, ARHGAP10, WDR44, RIC1, CCNL2, LCORL, ARHGAP5, TMEM161B, MAN1B1, KIF21A, ACTR10, TAP2, TMEM131L, DYNLT3, TMEM127, ZBTB5, SMCO4, NR3C1, SMARCA4, ZRANB1, SMIM14, CNP, PRKAR2B, NOTCH2, BAG1, ST6GAL1, FKBP8, KCTD10, SESN3, FBXO3, COX6B1, CHSY1, SELENOH, ATP6V0E1, ACP6, CASK, GLIPR2, CUTC, LIFR, MXD1, ING3, KLF11, ZNF385A, SARAF, RPL22L1, C6orf89, SLC2A8, BCL9, BNIP3, ARRDC4, RAB9A, ECT2, ITPR3, TMEM135, ELL3, HPS5, CCDC112, MAP4K4, BLVRB, GABARAP, DEF8, DORIP1, ZNF367, CHST2, NPTN, CDKN1A, CREB3L1, HSPA2, FRAT2, WTAP, MYC, PDZD2, PIR, FAHD1, PFKP, ARAP2, HDIP1, OCEL1, EIF2AK4, SAMD8, BACH1, SH3KBP1, YBX3, C10orf88, TMEM9B, GPC3, C1RL, IGFBP2, LRBA, HSPBAP1, EXO1, ZBTB39, PABPC4, GRAMD1A, P2RX5, CYP27C1, PPARGC1A, CENATAC, XPNPEP1, AVEN, FHIP2A, TSLIG3B, WWC3, LRATD1, PDE4DIP, OPN3, CSGALNACT2, MLANA, SKA2, GON4L, STRN, PIP4P1, BEND2, SLC16A4, DAPK3, TMEM150A, CREB3, USP35, PXDN, ZNF394, UBC, CXXC5, CPEB2, KLHL20, EXT2, TP53INP2, BTF3L4, SND1, MORF4L1, TDRD3, PRTFDC1, WHAMM, G2E3, ABLIM3, ANAPC13, SNUPN, EIF4ENIF1, ATP6V0A2, DUSP2, RBL2, ERGIC1, HSPB8, RBKS, SEMA4B, SEL1L, MIB2, MTX2, RNF135, FCRLB, TUBB2A, TIAM1, PCGF5, LRP6, MKKS, ARHGAP21, FEM1B, UQCC6, QSER1, ARCN1, UNC13B, GRK5, STOML1, RXRA, STX5, CPSF4, TRIP12, KLHL24, SLC9A6, PPP1R15B, DPYD, RAB27A, LIN37, TMEM63A, NKX3-1, EXT1, PIK3CB, ALG10B, RAB2A, HLX, SETD3, PLIN2, DMXL2, FCER1A, AEBP2, ARHGEF3, PSEN1, PDIK1L, FASTKD2, NAGLU, EIF5A2, E2F2, LSM14B, TBC1D9, ICE1, STK39, SLC25A5, NCOA4, ADAT1, PPP3CA, TMEM39A, NECAP1, SH3BP5L, NARS2, SUCLG1, C9orf85, SLC25A37, CAPZA2, CBX6, ZFAND5, NUBPL, STRN3, IPO5, TBC1D23, ITM2B, GARRE1, DCLRE1C, DYNLL2, POLR2K, ODR4, TUBB, TP53BP2, SORBS2, DAXX, CDK12, SNX10, TTC9, RSBN1, SLC48A1, MTMR6, EGR1, ZNF41, L3MBTL3, RMND5A, KLF10, HCFC1R1, RPL31, ZKSCAN1, PPP2R3C, FAM117A, EVI5, HSPA13, PRDX4, EIF4G2, MAP3K2, ATP6V1G1, KPNA4, CAP2, STAU2, RAB14, PCNX2, ZBED1, CFAP36, NKRF, CIRSR, MYO5A, NFX1, SLC35B3, CTSB, ST13, RTN4IP1, ABCC5, NUP210, RPUSD3, PJA2, NAA50, CLTA, INTS15, SDHD, CASP8, IGF2R, KIF7, NCOA7, ACTL8, VIRMA, EIF1B, DNAJC12, ZNF281, FBXL2, CALU, RDH10, COG5, UBL3, CCNYL1, ZYG11B, GABPB1, GMPPB, MEGF9, PIK3C3, OSBPL8, SGF29, CCND1, PER3, TRDMT1, MBP, WAC, MLH1, SEC24B, COTL1, SIDT2, FNBP1, PACSIN2, UBASH3B, TMED8, FYN, CALR, PIP4P2, TST, SLC44A2, PDCD10, C5orf34, TIPIN, ETV4, UBXN6, CYB5D2, ZDBF2, TUBG2, TRA2A, PHLPP2, ARID1A, MIS12, NANP, SLC25A13, TPD52, WDR45, YWHAE, ADHFE1, HECW2, ARID3A, PPP1CC, RIT1, VPS36, MXRA7, TUBB3, NT5DC2, TSEN15, OSGEPL1, AGGF1, ITGB5, CDKN2B, HK2, CD1B, ZKSCAN5, ZNF415, YIPF3, RFX7, CABLES1, ADNP2, RBM25, TMEM254, KMT2A, BATF3, DET1, SLC35D1, E2F5, CPNE3, YWHAB, ZC3H11D, TRIM14, RREB1, DERA, TMUB2, GALNT11, ZNF215, TMEM243, CASD1, NANS, GRIK5, MUC13, SCMH1, RBM4B, SUPT3H, KTN1, SLC43A1, WWP2, RSL24D1, DCAF12, POMP, RBM23, TSR3, TAF1D, MEIG1, COIL, CEP162, SEC62, LTBP4, MAP2K6, USO1, FAM20B, SCAMP1, TTC3, PIK3IP1, CEP43, BMP1, MED28, TENT4A, FBXO33, SLC41A3, RELB, ZNF221, COQ4, SNTB2, DOLPP1, ASCL1, DENND5A, RPS16, FANCL, SIMC1, GNPAT, ZFP36L1, GALNT7, CCDC117, SLC16A10, IL27RA, TRMO, CD9, ADPRS, LRRC14, TPRA1, ARL8A, TCTA, DYNC2I1, ZDHHC2, FNDC3B, LGALS9, ZBTB10, OSBPL5, WIPF2, RASSF3, TPM4, OSMR, HOOK1, KLHL40, DEK, PDPK1, ASB8, CCNG1, HYOU1, SHCBP1, MPZL1, EMB, BUD31, SLAIN1, BLTP3B, TLE2, PER2, ATP5MC2, TEP1, VPS13C, SETBP1, MYLIP, RNASE3, SLC38A2, NCOA2, TSC22D2, CASP7, SNRPD1, CTSZ, ZNF641, ABCD4, TP53INP1, RPAP2, EVL, TRAF4, ENO1, NAPA, MLEC, CSNK1G3, KIAA0753, SLC35B4, SPTAN1, TMEM184B, PRUNE1, ABHD17C, BOLA3, RNF125, IFRD1, FNIP2, RBM24, RALGDS, RNF128, LIME1, PTP4A3, SETD7, SIRT1, CCNE1, FNIP1, CGGBP1, SKAP2, DDT, PDCD4, LIG3, LAMTOR5, TMEM223, FRMD4B, FKBP14, CITED2, SNX12, MSI2, NR2F6, RNF145, AFTPH, SUSD6, CTNNAL1, ALG13, TTC12, SNX5, ANKRD13A, STXBP4, SPOP, ZBED3, PKM, CHIC2, UST, ANKRD30A, ATP6V1G2, MRFAP1L1, STAM2, HMGN3, ACAP2, ABL2, VPS26A, PIGG, BIRC2, MRPL11, UCHL3, UEVLD, IFNAR1, ENOSF1, SGO2, H1-3, PWWP2A, TRIM59, SDC1, ZBTB21, ZMAT2, EID2B, ZMAT3, SUMF2, MBNL3, WBP1L, EPB41L2, BLOC1S6, PATL1, LARP4, GPX7, RNFT2, MTA3, DEGS2, SLC26A11, USP7, TCF4, TFAP2A, PBX4, COQ9, RFXAP, SRP9, MKNK2, SPMIP4, VEZF1, WDR73, ARMC8, CDV3, GIMAP7, IDH3A, ARHGEF10L, SEC31A, ZFC3H1, ABCC1, ARRDC3, RAB3GAP1, FOXO3, FBXL12, CUL2, TSNAX, SLC25A25, BRMS1, FEZ2, KCTD21, CDC42SE1, EPM2A, N4BP2, NAA35, TOGARAM1, GDI2, DEDD2, ZNF436, GOLPH3, KHDC3L, SCYL2, SLC26A2, CLIP1, GNL1, HDAC6, PRPS2, SOCS7, IFT70A, GCH1, FAIM, DNAJA1, COX11, C7orf25, PLEKHA2, ARF4, GPCPD1, FCRL1, HOMER2, APPL2, MTMR10, SERPINI2, TRIP6, PELI2, KLHL42, CREM, CDK18, FBXL3, OARD1, CCDC88A, OS9, FIBP, WSB1, RABAC1, TIGD7, PAQR7, PIGH, LYPLAL1, EEF1D, IGF2BP3, FKBP7, CCDC125, MAP4, BNIP3L, IGF1R, SCFD1, VSIG10, GPSM2, IP6K2, EPHB3, PRPSAP2, ZCCHC3, NFIC, EYA4, FAM13B, PLPP5, KCTD6, IL1R1, WBP2, CD22, CFDP1, KATNAL2, FAM135A, AURKA, PLAG1, CTSF, OCIAD1, PLA2G4C, MTERF2, GTPBP8, HDHD5, TSPO, SUSD1, HOMER1, TPPP, GTF2F2, SNX25, GBE1, PIGY, NFIA, ERGIC3, SKIL, PTPN12, ZNF607, ZDHHC17, ROCK1, ASPM, GSR, IKZF1, PKP4, RNF141, FGD6, RNF217, PALS1, CCNE2, MYNN, TXNDC16, N4BP2L1, TMT1A, ADIPOR1, RBMS1, PHKB, SNX24, SUB1, INSR, ZNF511, BTBD7, FBXO32, STAMBPL1, TADA1, CPT2, FKBPL, NET1, TESK2, RHOQ, BCAT1, HES1, TAF1A, PIGT, CEPT1, SLC27A5, ZCCHC24, MANF, FAM174A, YAF2, DIRAS3, ADCY6, CMIP, KNSTRN, LPIN2, PEX7, MCOLN3, GPR107, RALGAPB, COL6A3, EVA1B, TMEM60, EEF1A2, RAB23, ZBTB34, PRKAA1, FBXO34, PLA2G4A, HNRNPLL, MLX, TMEM39B, ABCC4, VAV3, USP16, DCP1B, SUN2, CLCC1, NUB1, NRBP1, ODC1, AP1S2, CDC42, PLSCR4, PSME1, ZNF277, HIBADH, SLC38A9, EIF3H, C1orf35, AVPI1, CBFA2T3, MICB, PI4K2B, GOLGA3, SH3GLB1, SACS, HIPK2, DERL3, AARS2, DEPDC7, SKP1, MGA, CCDC14, GPD2, UBE2NL, CLASP1, MCFD2, RFX5, AP2S1, ADGRL1, PSMF1, HMOX1, PARP1, PHETA2, TNFAIP8, PGRMC2, FAM168B, ARL1, ZSCAN29, CDC27, PPARGC1B, ATP6V0C, UBE2C, TOR1AIP2, CFAP20, GPR19, TFDP1, ASCC1, FOXK1, DCUN1D4, TMEM42, PLEKHA1, AGO1, BCAS2, BTN2A1, DLG5, CFAP119, E2F7, TGDS, M6PR, NMD3, MDM4, KBTBD11, ZNF624, ZWINT, ZNF561, ACVR1B, DNAAF9, PLOD2, MAPK7, ATP2A2, MCCC2, TRIP11, C18orf21, NCEH1, PHOX2A, ALAS1, ARHGEF12, GLB1, EIF4A3, RASL10B, TTPAL, GORASP2, DLGAP4, SSH2, GRB7, MAPRE2, ANKIB1, DNAJC18, CALCOCO1, ZBTB17, POLR2L, IL6ST, SGSH, AMOTL2, SEC11C, BID, SCARB2, QKI, DUT, JAM3, IFT57, RNLS, GAB3, SMAP2, WDR7, NRBP2, FAM120A, DHPS, TOP1, RSPRY1, ALKBH3, VTI1B, H2AZ2, ASB6, TMEM69, F8, AMMECR1, AFF4, MFSD2A, CDC34, PLAC8, EGLN1, INSIG2, SIAH2, OFD1, PBK, SUOX, NUCKS1, TGIF2, DPY19L3, ARHGAP12, CDC23, USP47, NAPEPLD, COPB2, TSHZ1, TRIOBP, CBLL1, NRIP1, SRGAP2, CLIC1, SSH3, BCAS4, BTAF1, MAPK6, DCXR, STK3, PTPRA, PLP2, FOXP1, PTK2, CD59, FXYD5, AP2A2, EXOC8, KIAA0232, ERLIN1, MEST, STX12, MESD, DSTN, NFATC3, SNAI2, ARPC5, DCPH1, YY1, INTS2, MMAA, CCND3, ZFP69B, PCYOX1L, TJP2, RPS6KA5, ZBTB43, CYRIB, HMGB1, LPP, NVL, DHRS7B, PPM1K, RADX, RNF187, KIF9, ATP6V1E1, DYNLT1, RAB24, BDH1, IRAK1, FHOD1, HM13, TXNDC9, TLE1, LIMA1, RAB20, HMGB2, PRR5, ITGAE, STOM, MCM9, HBP1, KHSRP, RGS19, PSTPIP2, SLCO4A1, AQP3, ITCH, TMCC1, HERPUD2, CD99, COG6, ZNFX1, B3GNT4, ANPEP, CSNK2B, SLC39A14, PPP2R2A, CRTC3, CRISPLD2, SMC5, MYO19, G3BP1, DBNDD1, HRAS, TBK1, DBP, RNF11, DMTF1, ASS1, NPM1, EHD2, PSMB8, TMED5, CCNT1, CCDC50, RHOA, SEC22C, IFT122, REPS1, TCL1A, RANBP6, UBE2J1, GLRX3, DPM3, CENPA, NMI, DNAJB9, XYLT1, APOBEC3B, EID2, FCF1, EFNA5, IMPDH1, ASPH, EMP3, HNRNPA3, JUND, ZMIZ2, NECTIN2, KDELR1, SGTB, MTHFD1, CDCA3, PTS, RALBP1, DYNC2LI1, SEMA4A, RAD17, HINFP, LPIN1, PSMC3IP, RCBTB2, FOXC1, CRNKL1, MGAT2, RAB11FIP2, CCDC92, PIGZ, ATP2B4, CIB1, HMGCL, TMEM147, VAMP4, ECPAS, TPRG1L, SNAPIN, GCDH, VPS72, LY96, MYL12A, RMDN1, KLHL5, ITFG1, LEMD3, ANKRA2, FAM8A1, CCDC82, BPNT2, ABCC10, LONP1, ARRDC2, JAK1, POLR1H, PLEKHB2, AP1M1, EMC4, ALDH9A1, AKT1S1, TMEM203, C3orf38, SUN1, KLHL15, VBP1, ZNF697, PLEKHH1, FAR1, HOXC6, SERINC3, HINT1, ZNF574, CYFIP2, AUH, GPX3, JAG1, DYNLRB1, PAAF1, DCUN1D5, RRBP1, NEDD4L, PKN3, C15orf61, UPF3A, RHOF, TEAD1, RIPK1, MUC1, ABHD5, ANKLE2, PSMB5, GPS1, PELI3, PSME3IP1, CDCA2, LRRC57, ARHGAP31, SP100, EIF2AK2, BCAP29, CUEDC1, IGBP1, MS4A1, BCLAF3, YKT6, BRD7, SCFD2, PIP4K2B, EDF1, SPATA7, DNAJC28, MON2, DYNC1LI2, PAQR4, HNRNPK, ZBTB41, PRDX1, LACTB, DPY30, CDK6, CKAP4, SMIM7, STK40, RAD1, ASF1A, HHIP, FBXO30, LGMN, PROSER2, TPD52L2, PBX1, EBAG9, DPP9, RBM17, PAX8, ALG14, MED15, LYRM7, KPNB1, PROX1, ZNF449, NTAQ1, CLINT1, PRPSAP1, KDM5A, SEPSECS, FRG1, DHRS7, YWHAH, YWHAG, MARCKSL1, ARHGEF18, ARL4C, CD83, DCAF4, LONRF2, ATP2C1, PCMTD1, CORO1C, MICALL1, NUDT1, TSPAN33, SLC10A3, SASH3, LONRF1, LCP1, CEMIP2, SIAH1, PDCL, IPO13, MTO1, ACSF2, NLN, CLDND1, MAPRE3, CRELD1, RTF2, CSRP1, BIRC3, B4GALT4, WDR54, CHD2, RPL15, SPTLC2, GTPBP10, BLOC1S1, MLLT10, SPOPL, BRCC3, ZMYM1, AMZ2, EBNA1BP2, RALGPS2, CCT6A, GLS, DLD, MCPH1, ANKRD44, MAP2K3, RHOH, CTDSP1, NRAS, TMBIM4, MAPK1, LEF1, TLE3, PNRC1, RBM3, TMEM14A, CEP192, SECISBP2L, VPS35L, THOC7, MAP3K3, SNRNP200, LRRC8C, PIK3C2B, YPEL2, BCL6, MICOS13, KIAA1191, ADGRV1, SQLE
